Source: Rummagene, which extracts columns of genes from supplementary tables. Genes are given as human symbols even where the study used another organism, and not in the table's order.

Genes (5): CDKN1A, CCND1, TP53, CDK6, MDM2
Column: biomedicines-11-01719.pdf-0-Gene; biomedicines-11-01719.pdf-5-Gene

Paper: PMC10296342
